Paper: PMC11347664
Source: Rummagene, which extracts columns of genes from supplementary tables. Genes are given as human symbols even where the study used another organism, and not in the table's order.

Column: 41419_2024_6886_MOESM4_ESM.pdf-14-Unnamed_0
Genes (33): AK2, AKAP8L, BAZ1B, BCLAF1, BLTP2, BRD9, CLK1, CREBBP, CSDE1, CUL3, ELOVL5, GPRC5A, GRN, HSF2, IFNGR1, KDM1A, KMT2E, MBTD1, MDH1, NFYA, NUP160, PIAS1, REV3L, RFC1, SEC62, SLC39A9, STRAP, TACC3, UBE3C, VTA1, ZCCHC8, ZNF207, ZNF263

Column: 41419_2024_6886_MOESM4_ESM.pdf-15-NSUN2
Genes (37): ARID4B, ATG5, CLPTM1L, COASY, DNTTIP2, ELAVL1, GPBP1, HMG20B, HSPA5, IDI1, IP6K2, IPO5, LIMA1, LSG1, MEF2A, MRTO4, MSMO1, NOP16, NOP58, POLR2B, PPP1R12A, PUM2, RNF4, RSF1, SCML1, TAB2, THRAP3, THUMPD1, U2AF2, USP36, WAPL, WDR3, YBX1, YBX3, ZBTB11, ZC3H15, ZFR

Column: 41419_2024_6886_MOESM4_ESM.pdf-16-DNAJA2
Genes (37): AFF4, ATRX, BUD23, BZW1, CCNK, CCNT2, CLASP1, CNOT4, DDX18, DDX24, DIS3, EIF3I, ENO1, FDFT1, FNDC3B, GSK3B, KDM5A, MCM2, NOP14, OGFOD1, OVGP1, PABPC4, PIBF1, PICALM, RAB10, RAB7A, RRN3, RSBN1, SAR1A, SART3, SF3B2, SNRPA, SRRT, TOP2B, TPX2, WBP11, YTHDC1

Column: 41419_2024_6886_MOESM4_ESM.pdf-17-TNRC6A
Genes (37): ACIN1, ADNP, AHSA1, ALKBH5, CCNB1IP1, CDC45, CHD8, CRKL, CSTF1, DIDO1, EIF3D, EIF5, ERH, EZR, GTPBP1, HIF1A, HNRNPM, HSP90AB1, IKZF5, MCM5, MED15, MIEF1, NOP56, NUP50, PES1, POLR2E, POLR2F, PPP4R3A, PRELID3B, RANBP1, RPL3, SCD, SNU13, TRMU, TRPC4AP, WAC, YY1

Column: 41419_2024_6886_MOESM4_ESM.pdf-18-MAPRE1
Genes (37): ADNP2, BNIP3L, BPNT2, CDC37, CDK6, CHMP4B, CRISPLD2, CTCF, DNAJB6, ELOB, FBL, FKBP8, FNDC3A, GRB10, GSPT1, HBP1, HNRNPL, MTPN, NDRG1, NUP93, PSMD7, RAB11A, RAB2A, RBM3, RIOK3, RNF40, RPL18A, RPRD1B, RPS16, RPS19, SACK1D, SNRNP70, SQLE, TMEM87A, TNPO2, UBR5, USP10

Column: 41419_2024_6886_MOESM4_ESM.pdf-19-BUD31
Genes (37): BAG1, BCCIP, C11orf58, C1QBP, CCDC86, CDKN1B, DDX55, EDRF1, EIF3A, EIF3B, FBXO5, FBXW7, FUBP3, GAPDH, GTPBP4, KCTD10, KMT5B, LRRC59, MANBA, NCAPG, PAK1IP1, PHF12, RHEB, RNF167, RPL19, RPL34, RSRC2, SERINC1, SMC3, SRSF9, SUPT6H, TASOR2, TLE4, TWNK, UBE2S, UTP6, ZFAND5

Column: 41419_2024_6886_MOESM4_ESM.pdf-20-SRSF3
Genes (37): AMOTL2, ATP6V0E1, BRIX1, BYSL, CEP72, CLINT1, CSNK1A1, E2F3, EEF1B2, EIF4G1, FN1, FXR1, GMNN, HBS1L, HMGCR, HMGCS1, HMGXB3, KLHL18, KPNA1, MCM3, MDN1, NCBP2, NUCLEOLIN, NUP155, PDE4D, PPM1G, PRP4K, RPL24, SF3B1, SF3B6, SLC39A7, TARS1, TCERG1, TFDP2, TFG, TTK, VEGFA

Column: 41419_2024_6886_MOESM4_ESM.pdf-21-KDM3A
Genes (37): ANKRD13C, ARID1A, ASH1L, BIRC6, CACYBP, CAMSAP2, CEBPZ, CENPF, CNN3, DHCR24, DR1, ELL2, ERRFI1, GORASP2, HEATR1, IVNS1ABP, KDM5B, MED28, MEF2D, MYL12B, NEK2, NOL10, PRPF3, PRRC2C, RAB3GAP1, RAB3GAP2, RLF, RND3, RPN2, SDHB, SET, SLC2A1, SMG7, SRSF7, TMEM59, TNFAIP3, UBN1

Column: 41419_2024_6886_MOESM4_ESM.pdf-22-RAB14
Genes (37): ACSL3, AMD1, AREL1, B4GALT4, CHD6, CLU, DDX39A, EPC1, ETF1, EXOSC9, GOT2, GTF3A, GTF3C4, HSPH1, KANSL1, MED13L, MXI1, NUP153, PANK2, PIGT, POLR1B, RIOK1, SLIRP, SMNDC1, SNRPC, STAU1, STIL, TBC1D15, TCP1, TENT4B, TRIR, TSLIG3A, TTF1, USP9X, WRNIP1, XPO5, ZNFX1

Column: 41419_2024_6886_MOESM4_ESM.pdf-23-PSMF1
Genes (36): AMOT, ATP5IF1, CAP1, COL5A1, DKC1, DNAJC8, EIF3G, EMC8, EXOSC2, HAT1, KDM5C, KRT17, LDLR, MAX, MGME1, MKLN1, NDUFA10, PCID2, PPAT, PRKCSH, PRMT1, PRRC2B, PSMC3IP, PXDN, RBM39, RLIM, SAFB2, SH3BP5, SLC6A6, SLC6A8, SNRPB, STK35, TOMM40, ZNF317, ZNF384, ZSWIM6

Column: 41419_2024_6886_MOESM4_ESM.pdf-24-RAF1
Genes (37): AKIRIN2, ANP32B, BZW2, CCNB1, CPM, CREBZF, DHX9, EIF2S1, EIF5A, FASTKD4, GNL2, KHDC4, LOXL2, LTV1, MED4, MTCH1, NAT10, NOTCH2, OSER1, PCNA, PRPF38B, PSMB7, PUM1, RAC1, RBM17, RNF121, RPL35, RPS6, SLC38A2, SRRM1, SYNCRIP, TRA2B, USP15, USPL1, WDR33, YME1L1, ZFC3H1

Column: 41419_2024_6886_MOESM4_ESM.pdf-25-TGS1
Genes (37): AEBP2, ANP32A, BRD4, CSNK1D, DCUN1D5, DIAPH3, EIF4A3, FAM13A, FBXO11, FNBP1L, FOXK2, G3BP2, GNAL, HMG20A, ITPRID2, KANSL2, LRPPRC, MTF2, PELP1, PFDN2, PMM2, POU2F1, PPIG, PRCC, RBM26, RPL13A, RPS24, RPTOR, SERBP1, SERF2, SSB, TICRR, TLE3, URB1, WDR45B, YAP1, ZNF614

Column: 41419_2024_6886_MOESM4_ESM.pdf-26-MCL1
Genes (37): ARF1, ARL6IP5, ASB6, ATG12, ATG3, CCT6A, CDCA5, CNOT9, DTL, EAF1, EGFR, EIF3H, FAM193B, G3BP1, ILF2, KDM6A, LBR, MANF, MTDH, MYO10, NDUFS6, NOM1, PDIA6, PIP5K1A, POGZ, REXO4, RNF145, RPL32, RPL7, RPP30, SDE2, SEC16A, SLC20A1, SNRNP200, TCF7L2, TPM3, WTAP

Column: 41419_2024_6886_MOESM4_ESM.pdf-27-MKI67
Genes (37): ADAMTS1, AGPAT5, AHCTF1, BACH1, BTG3, CDYL, CELF1, CHD1, CMIP, CNOT8, CRIM1, CWC15, DCUN1D2, EIF4E, ELOC, ENAH, FGF18, GABPA, GRAMD2B, INCENP, LARP1, NIFK, NPTN, PDCD11, PPRC1, PRKCA, QTRT2, RPL30, SCAF4, SLC16A1, SSRP1, SUPV3L1, TAOK2, TIAL1, TRIM11, YTHDF1, ZFAND3

Column: 41419_2024_6886_MOESM4_ESM.pdf-28-UTP14A
Genes (36): ADPGK, ARPC2, ATF3, ATP1A1, AZI2, BSDC1, C1orf52, CALM3, CHTOP, DHX57, DYRK1A, EIF4A2, EIF5B, FBRS, GPBP1L1, ITGA5, IWS1, LSM12, PEF1, RPL29, RPRD2, RUNX1, SAFB, SAP30BP, SIK3, SMG1, SNED1, SNF8, SON, SRSF2, SSBP3, USP1, YY1AP1, ZC3H18, ZNF326, ZNF394

Column: 41419_2024_6886_MOESM4_ESM.pdf-29-PPP4R2
Genes (36): BLCAP, CCNL1, CCT2, CDC25A, CHAF1A, COPS2, DDX21, DNAAF5, ENTR1, GAPVD1, GNL3, ICE1, NAA15, NIPBL, PCF11, PDIA3, PGRMC2, PLK1, PPIB, PRRC1, QSOX2, RAD21, RICTOR, RNF168, RPS14, SLMAP, TERF2IP, TKT, TSR1, VDAC2, VIRMA, WDR43, WEE1, ZNF146, ZNF148, ZNF3

Column: 41419_2024_6886_MOESM4_ESM.pdf-30-SLC3A2
Genes (37): BSG, CHD2, CNBP, DHCR7, EIF1AX, EXO1, EXOSC10, HNRNPA3, HNRNPF, JMJD1C, KDM2A, KIF5B, MAP2K1, NET1, OXSR1, PGAM1, PIGG, POLR1C, PRELID1, PRPF8, PSMD1, PTDSS2, RFWD3, RGMB, RPL38, RPS9, RPSA, RSL1D1, SETD5, SMARCC1, SP3, TNKS, TOMM20, TOR1AIP2, XPO6, YWHAG, ZNF622

Column: 41419_2024_6886_MOESM4_ESM.pdf-31-DHX36
Genes (34): ACBD3, AHNAK2, ANKLE2, AURKB, BACE2, BCOR, CKAP5, CLK2, CLK3, EIF3F, EIF3K, EWSR1, EXOC3, EXT1, HAPSTR1, IST1, KPNA2, MUC1, NR2F2, PITPNB, PPP2R2D, PRPF39, PSMD2, PTTG1IP, RBM12B, RBM33, RPL35A, SELENOF, SETD2, TMEM39A, TUFM, UBE2N, UBE2O, USF3

Column: 41419_2024_6886_MOESM4_ESM.pdf-32-UBE2L3
Genes (35): CTR9, EOLA2, ERO1A, GPATCH8, HDAC2, HMGB1, HNRNPAB, INSIG1, KIF18B, KPNA4, MAFK, MIER1, NKRF, NOL8, PIK3R4, POFUT2, POM121, PRPF40A, QRICH1, RPL10A, RPL14, RPL23A, RPS4X, SF3B3, SIAH1, SMOC1, SND1, TOGARAM1, TSC22D2, TSPYL1, TUBB, XRCC6, YTHDF2, YTHDF3, ZNF84

Column: 41419_2024_6886_MOESM4_ESM.pdf-33-PNP
Genes (25): ABCF1, BRD2, CAPZA2, CCNL2, CDK11B, CHUK, COG8, FAM133B, FOXJ3, IPO7, KIFC1, NDUFS3, PHB2, PPP1R10, PPP2R2A, RACK1, RNPS1, SCAF8, SFMBT2, SREBF2, TBC1D8, TOP1, TRIM27, TSN, ZBTB10

Column: 41419_2024_6886_MOESM4_ESM.pdf-35-Gene_Name
Genes (14): AHSG, DHX9, EEF2, KHSRP, LDHB, NPM1, PHF5A, PHGDH, SF3A1, SF3B1, SF3B3, SNRPD2, SSBP1, SURF6
